Paper: PMC3899227
Source: Rummagene, which extracts columns of genes from supplementary tables. Genes are given as human symbols even where the study used another organism, and not in the table's order.

Column: pone.0086329.s008.docx-0-Upregulated_in_Low_SF2
Caption: but did not separate the NCI-60 samples, whether separated on the median or 0.2 (**Figure S8**)  Genes from the combined analysis do not separate the NCI-60 dataset. Data showing that the 22 genes identified by combining the cervix and HNSCC cohorts and repartitioning does not robustly partition the NCI60 cell lines.(DOCX)  Click here for additional data file
Genes (12): ALDH1A3 CALHM6 CAV1 GNG11 LY6K MGST1 NNMT SPINT2 TFPI2 TGFBI TM4SF1 ZNF83

Column: pone.0086329.s008.docx-0-Upregulated_in_High_SF2
Genes (9): CADM1 CSTA EHF FGFBP1 GJB6 KRT5 PTGS2 SPARC TATDN1

Column: pone.0086329.s014.docx-0-Gene_Symbol
Caption: Rank Product Analysis, applied to the cervix cell lines identified 96 differentially-expressed genes (pfp<0.01) (**Table S3**)  Differentially expressed genes from Affymetrix Expression profiling (Exon 1.0ST arrays). Results from Ranked Product differential expression analysis of cervix carcinoma cell lines profiling using Affymetrix expression 1.0ST arrays, comparing radiosensitive and radioresistant groups.(DOCX)  Click here for additional data file
Genes (68): ACSL5 ADAMTS1 AKR1C3 ALDH1A1 ARHGAP29 ARHGEF35 BDNF BST2 CACNA2D1 CADM1 CALHM6 CCN1 CDH13 CFH CFHR1 CLEC2B CLIP4 CPNE8 CPS1 CYP1B1 EPB41L2 FBN2 FSTL1 GJA1 GLIPR1 GNG11 GPX2 GTSF1 H3C3 IFITM2 IL6 KRT7 KYNU LDHC LY6K MET MGST1 MPV17L MT1HL1 NECTIN3 NEFH NHLRC1 NMU NNMT NQO1 NRIP3 PDE7B PLK2 PRTFDC1 PZP SERPINB1 SLC43A3 SLC46A3 SMC1B SNX7 SPINK6 SYCP2 TDRD9 TDRP TFPI TGFB2 THEM4 TM4SF1 TNFRSF11B TOX UCHL1 ZNF300 ZNF83

Column: pone.0086329.s015.docx-0-Gene_Symbol
Caption: mapping to 42 unique gene symbols, pfp<0.01 differentially expressed between high and low SF2 (**Table S4**)  Differentially expressed genes from Affymetrix Expression profiling (U133 plus 2.0). Results from Ranked Product differential expression analysis of HNSCC cell lines profiling using Affymetrix U133 plus 2.0 expression arrays, comparing radiosensitive and radioresistant groups.(DOCX)  Click here for additional data file
Genes (67): ADRB2 ALDH1L2 ALDH7A1 BIRC3 CALB1 CAVIN2 CCL20 CCND2 CFB CFI CLDN1 CLDN11 CXADR CXCL1 CXCL11 CYP24A1 DHRS9 EDN1 EEF1A2 EHF GAL GJB6 GLT8D2 HACD4 HORMAD1 HS6ST2 IFITM1 IGFBP3 IL20RB KLK6 KRT19 KRT5 LCN2 MAGEA3 MAGEA6 MAML2 MGST1 MMP7 MX1 NDRG2 NPNT NRP1 OLFM4 OLR1 PDZK1IP1 PPP2R2B PTGS2 RBP1 S100A7 S100A8 S100A9 SELENOP SERPINA3 SERPINB4 SERPINE1 SLC38A5 SPOCK1 TFPI TFPI2 TGFB2 TMEM255A TMT1A TNFSF10 TRIM22 TUSC3 VIM WT1
